Source: Rummagene, which extracts columns of genes from supplementary tables. Genes are given as human symbols even where the study used another organism, and not in the table's order.

Genes (48): BDNF, CCL1, CCL13, CCL17, CCL2, CCL5, CCL7, CCL8, CSF1, CSF3, CXCL10, CXCL13, CXCL5, CXCL9, EGF, FGF4, FGF6, FGF7, FGF9, GDNF, HGF, IFNG, IGFBP1, IGFBP3, IGFBP4, IL10, IL13, IL15, IL2, IL3, IL4, IL5, IL6, IL7, KITLG, LIF, LTA, MIF, NAP1L4, NTF3, NTF4, PGF, TGFB1, TGFB2, TGFB3, TIMP1, TNF, TNFSF14
Column: 41232_2025_373_MOESM10_ESM.xlsx-Sheet1-Additional_file_10

Paper: PMC11983861
